Paper: PMC11634736
Gene lists read by software from the paper's tables and supplementary files (Rummagene). Names were converted to human gene symbols, whatever the organism studied; row order is not kept.

Column: ACEL-23-e14333.nxml-TABLE_1-Gene_name
Genes (11): RPL34 RPL4 RPL15 RPL19 RPL14 RPL18 RPL24 RSL1D1 RPS2 RPL8 RPL27A
